Paper: PMC4370320
Source: Rummagene, which extracts columns of genes from supplementary tables. Genes are given as human symbols even where the study used another organism, and not in the table's order.

Column: v1.xml-Table_1-Human_gene
Genes (6): ALOX12 ALOX12B ALOX15 ALOX15B ALOX5 ALOXE3
